Gene lists read by software from the paper's tables and supplementary files (Rummagene). Names were converted to human gene symbols, whatever the organism studied; row order is not kept.

Genes (658): AASS, ABHD2, ABHD3, ABI2, ABL2, ABLIM1, ACSF3, ACVR2B, ADAM28, ADAM8, ADAMTSL3, ADAR, ADAT1, ADI1, ADPRHL1, AGFG1, AIF1L, AKAP12, AKNA, AKT3, ALDH1A2, ALG13, ALKBH2, ALOX5AP, ALPK3, AMD1, AMN, ANK3, ANKRD13D, ANKRD28, ANKRD35, ANKRD37, ANXA1, AP3M2, APOC1, AQP3, AQP9, ARC, AREG, ARHGAP24, ARHGAP4, ARHGEF9, ARL5B, ARMC10, ARMCX6, ARRDC2, ATF7IP2, ATL3, ATM, ATP1B1, AUTS2, B3GNT5, B4GALT1, B4GALT5, BAALC, BACH1, BANP, BASP1, BCAP29, BCAT1, BEST1, BICD1, BRD1, BTNL9, CA2, CA5B, CABP1, CADM2, CARNS1, CASK, CASP3, CASS4, CASZ1, CBL, CBLB, CCDC141, CCDC152, CCDC69, CCDC92, CCL20, CCNH, CD109, CD38, CD40, CD46, CD83, CDC14A, CDH4, CDH6, CDO1, CEP350, CFLAR, CHMP1B, CHORDC1, CHSY1, CIMIP2B, CKAP2, CKS2, CLCN5, CLEC14A, CLIC6, CLMN, CLSTN3, CNGA1, CNOT6L, CNR1, COL12A1, COL18A1, COL5A2, COL6A2, COL6A3, COL9A3, CPD, CPM, CPXM2, CRCP, CREBL2, CRISPLD2, CRTAP, CRYBG3, CSGALNACT1, CSNK2A2, CTSH, CXCL14, DAAM2, DAPK2, DBN1, DCP1A, DCTD, DDB2, DECR1, DENND3, DEPTOR, DGKH, DHTKD1, DIS3, DKK3, DMWD, DNAJA4, DNAJB14, DNAJC18, DNASE1L3, DOCK5, DSC2, DSG2, DUSP4, DUSP5, DYNC1I1, DYNC2I1, ECHDC2, EDNRB, EEIG2, EFNB2, EGR3, EIF2AK2, ELK4, ELL2, ELP2, EMX2, EN1, ENAH, ENC1, ENPP4, ENPP5, ENTPD1, EPHA4, EREG, ERICH1, ERN1, ERO1B, EXOC8, EZR, F8, FADS3, FAM107A, FAM131A, FAM162B, FAM43A, FARP1, FBLN1, FBP1, FCRL5, FGD4, FGF12, FGF2, FGF7, FHL5, FKBP11, FMNL1, FMO2, FN1, FOXC1, FRMD4B, FZD1, G0S2, GALM, GALNT11, GAMT, GBP5, GCA, GCC2, GCHFR, GDF11, GGA2, GGCX, GGT5, GJB2, GK5, GLIPR1, GLRX, GNB5, GPAT2, GPC6, GPR155, GPR183, GPRC5A, GPRIN3, GPSM2, GREM1, GSTK1, GZMA, H6PD, HAPLN2, HECA, HELB, HGF, HHIP, HIBCH, HIF3A, HIPK2, HK1, HNMT, HPGD, HSD17B7, HSPB6, HSPD1, HSPH1, HTR1F, HTRA1, HUS1, ICAM4, IDH1, IER5L, IFI44, IGFBP2, IGFBP5, IKZF2, IL1R1, IL1RAP, IL33R, IL6R, IL7R, IMPA2, INHBB, INMT, INSIG1, INTS6, IPO7, IQCK, IQGAP2, IRAK3, IRX2, ITGA10, JAG1, JAM3, JAZF1, JOSD1, JSRP1, KANK2, KCNB1, KDSR, KHDRBS3, KIAA1217, KIF11, KIF13B, KIF18A, KIF21A, KLHL21, KLHL8, KLRG1, KRT10, KYNU, LDB3, LDHB, LDLR, LEPR, LETMD1, LGI2, LGI4, LHFPL2, LITAF, LIX1L, LMCD1, LNPEP, LONP2, LONRF1, LPIN1, LPP, LRP1B, LRPPRC, LRRC1, LRRC2, LRRC8B, LSM10, LSR, LTBP2, LUZP1, LXN, LYPD6B, LYRM1, LZTS1, MAGEH1, MALT1, MAMDC2, MAP3K13, MAP3K4, MARCKS, MARCO, MBD4, MBNL3, MCC, MCTP1, MDFIC, MDM4, MET, METRNL, METTL15, METTL4, MFSD2A, MGAT4A, MGMT, MGP, MGST2, MIER2, MIS18BP1, MLF1, MLPH, MLXIP, MPZL2, MPZL3, MSH6, MSRB3, MTHFD2, MTRF1L, MXD4, MYADM, MYBL1, MYO5C, N4BP2L2, NAMPT, NCOA7, NDRG1, NEGR1, NEK1, NES, NET1, NETO1, NETO2, NEURL1B, NFATC2, NGFR, NMD3, NNMT, NPTX2, NR4A2, NR4A3, NRIP1, NRN1, NUMB, NXN, OAS2, OASL, ODF2L, OFD1, OGFRL1, OLFM1, OLR1, ORMDL1, OSBP, OSBPL10, OSBPL3, OSBPL8, OXNAD1, P2RX1, P2RX5, P4HA1, PABPC4, PAG1, PALMD, PARP8, PAWR, PCDH17, PCDH9, PCDHB1, PCSK7, PDE7A, PDGFRA, PDK4, PDP1, PDS5A, PDXDC1, PEBP4, PEG10, PFKFB3, PGAP1, PHACTR1, PHACTR4, PHKG1, PIK3IP1, PIK3R1, PITX1, PKNOX1, PLA2G2A, PLAGL1, PLAT, PLCXD3, PLEKHO1, PLIN5, PLN, PLXDC2, PM20D2, PMEPA1, PNMA1, POGZ, POLE3, POLQ, POLR2A, POLR3E, PPCS, PPIF, PPIP5K1, PPM1E, PPM1K, PPM1L, PPP1R12B, PPP1R14C, PPP2R5C, PRDM1, PRKAR2A, PRKDC, PRMT2, PRNP, PROX1, PRR5L, PRRX1, PSME4, PTAR1, PTCH1, PTN, PTOV1, PTPRJ, PTPRK, RAB11FIP1, RAB21, RAB3GAP2, RALGPS2, RAMP3, RAPGEF5, RARRES1, RARS2, RASD1, RASGRP1, RASSF4, RBM41, RBM6, RBMS3, RCAN3, RECQL, REL, RERG, REV3L, RGL3, RGS2, RGS5, RHOBTB3, RHOU, RIC3, RNASE1, RNF141, RNF180, RORA, RPGR, RPRD1A, RPS6KA2, RPS6KA5, RXRA, RYR3, S1PR5, SAMD3, SAT2, SC5D, SCN4B, SCN7A, SCN9A, SCRN3, SDCCAG8, SDS, SEL1L3, SENP5, SENP7, SERINC5, SERPINA5, SESN3, SESTD1, SETBP1, SFMBT2, SFRP2, SGMS2, SGPP2, SGTB, SH3RF1, SH3YL1, SHC2, SIGIRR, SIK3, SIPA1L1, SKIC3, SLC14A1, SLC16A7, SLC19A2, SLC1A3, SLC25A36, SLC25A44, SLC29A2, SLC35F5, SLC38A1, SLC4A8, SLC5A3, SLCO4A1, SLPI, SMARCA1, SMPD2, SNCA, SNRPN, SNX30, SNX9, SOX4, SPAG4, SPARCL1, SPOCK1, SPON2, SPRED3, SPRY2, SRGAP1, SSPN, SSTR2, STAG3, STARD4, STC1, STK4, STOM, STX2, STYXL1, SUGP2, SULF2, SVIP, SYAP1, SYNE2, SYNJ2, SYNPO, SYNPO2, SYTL2, SYTL3, SYTL4, TATDN1, TBC1D19, TBC1D2B, TBC1D4, TBC1D7, TC2N, TCTN1, TDG, TEAD1, TERF1, TERF2IP, TFDP1, TFPI, TFRC, TGFBI, TGFBR3, THAP2, THBD, THBS1, THBS4, THEM4, THRB, TIGD3, TIMP4, TLCD2, TLN2, TLR4, TMC8, TMEM117, TMEM120B, TMEM150C, TMEM158, TMEM170A, TMEM70, TMEM98, TMTC1, TNFAIP2, TNFRSF14, TNFRSF1B, TNFRSF4, TNFSF10, TONSL, TP53I11, TPO, TPRG1, TRAF5, TRHDE, TRIM56, TRIM69, TRIM7, TRIM72, TRNP1, TSTD1, TTBK2, TTC19, TTF1, TTL, TTN, TUSC3, TYW3, UACA, UBIAD1, UGCG, UGGT2, USP51, USP53, VCAN, VEGFA, VIT, VSIG4, WASF3, WDR59, WEE1, WNT5A, XRCC5, XRCC6, YPEL1, YTHDC2, ZBTB43, ZC3H8, ZC3HAV1, ZCCHC2, ZDBF2, ZEB2, ZFAND2A, ZFP30, ZIC1, ZNF184, ZNF235, ZNF276, ZNF317, ZNF428, ZNF532, ZNF831
Column: 41467_2025_58897_MOESM5_ESM.xlsx-Human-symbol_lemur

Genes (257): ABCA8, ABCB11, ABCC10, ABLIM2, ACER2, ACSM5, ACSS1, ACY3, ADA, ADH7, AGT, ALB, ALDH1A3, ALDH3A1, ALDH3B1, ANGPT2, AOX1, APOBEC2, ARG2, ATP6V0C, AVIL, AVPI1, AVPR1A, BATF2, BCAT2, BCHE, BCL2L1, BHLHE22, BHLHE40, BHLHE41, BMP1, BMP6, BPHL, C11orf96, C15orf62, C1QTNF2, C1QTNF5, CADM3, CBLC, CCDC102A, CCHCR1, CD36, CD68, CDA, CFD, CHCHD10, CHCHD6, CHIT1, CHST12, CISD3, CKM, CLDN10, CLDN4, CLEC12A, CLU, COL27A1, COL9A2, CRTAC1, CRY2, CST7, CXCL11, CYGB, CYTIP, DAPL1, DNER, DPYD, DPYS, DUOX2, DUSP23, DUSP9, EMILIN2, ENDOU, ENPP1, ENTPD3, EPN3, EPOR, ETV4, EXTL3, F2RL2, FAM193B, FAM20C, FCN2, FGF13, FGF7, FMNL1, FMO3, FNDC4, GCK, GNG10, GPM6B, GPR62, GPR84, GPRC5B, GPX1, GRM4, HCST, HDAC11, HHIPL1, HMGCS2, HOXA9, HSPB8, HTRA3, IDO1, IFI30, IGF1, IGFBP3, IGSF21, IL16, IL18, IL18BP, IL1R2, IL33, IQSEC1, IRAG2, JAM2, JARID2, KCNE1, KCNMA1, KCNMB1, KIFC2, KLHL11, KSR1, LAPTM4B, LCAT, LCN2, LIMD2, LMO3, LMOD2, LOXL1, LPAR1, LRRC17, LRRC66, LYPD6B, MAL, MAMDC4, MAPK11, MASP1, MMP11, MMP3, MRPS25, MST1R, MYBPHL, MYCBPAP, MYLK2, MYOC, NAP1L3, NCAM1, NDN, NEFL, NEFM, NKD2, NME1, NME4, NMRAL1, NNAT, NOTCH4, NOVA1, NPY5R, NR2F1, NRBF2, NRN1L, NRXN2, NTNG1, P2RY1, P2RY2, PAQR6, PCDHGA4, PDSS1, PECR, PERP, PGLYRP1, PHYHD1, PIGC, PKHD1L1, PLAU, PLD5, PLEKHO1, PODN, POLI, POLR1A, POLR3H, PPP1R1B, PRIMA1, PTCHD1, PTGER2, PTH1R, QSOX1, RAC3, RARRES2, RBP4, RETN, RGL3, RGS20, RHOH, RIPPLY3, RND3, RNF144A, RTN4R, RTP3, RUNX2, SCG5, SCML4, SDK2, SEC14L2, SEC16B, SERPINA5, SFRP1, SFRP2, SFTPB, SLC27A2, SLC35E2B, SLC7A8, SLITRK3, SMPDL3B, SMYD1, SNAI1, SNCA, SOCS1, SOX15, SP6, SPATA2L, SPOCK2, SPSB2, ST6GALNAC4, STAT1, STMN1, STXBP1, SURF2, SYNM, TCAP, THNSL2, TMEM176B, TMEM52, TMEM92, TMOD1, TMSB15A, TNNI2, TRAPPC2, TREM1, TREX2, TRIL, TSSK4, TTC34, TYMP, UCHL1, UPB1, UPP1, USP20, USP54, VAMP5, WFDC1, WFDC2, ZC3H10, ZFP2, ZG16, ZNF2, ZNF365
Column: 41467_2025_58897_MOESM5_ESM.xlsx-Lemur-symbol_human

Genes (248): ABCA8, ABCB11, ABCC10, ABLIM2, ACER2, ACSM5, ACSS1, ACY3, ADA, ADH7, AGT, ALB, ALDH1A3, ALDH3A1, ALDH3B1, ANGPT2, APOBEC2, ARG2, ATP6V0C, AVIL, AVPI1, AVPR1A, BATF2, BCAT2, BCHE, BCL2L1, BHLHE22, BHLHE40, BHLHE41, BMP1, BMP6, BPHL, C1QTNF2, C1QTNF5, CADM3, CBLC, CCDC102A, CCHCR1, CD68, CDA, CFD, CHCHD10, CHCHD6, CHIT1, CHST12, CISD3, CKM, CLDN10, CLDN4, CLEC12A, CLU, COL27A1, COL9A2, CRTAC1, CRY2, CST7, CXCL11, CYGB, CYTIP, DAPL1, DNER, DPYD, DPYS, DUOX2, DUSP23, DUSP9, EMILIN2, ENDOU, ENPP1, ENTPD3, EPN3, EPOR, ETV4, EXTL3, F2RL2, FAM193B, FAM20C, FCN2, FGF13, FGF7, FMNL1, FMO3, FNDC4, GCK, GNG10, GPM6B, GPR62, GPR84, GPRC5B, GPX1, GRM4, HCST, HDAC11, HHIPL1, HMGCS2, HOXA9, HSPB8, HTRA3, IDO1, IFI30, IGF1, IGFBP3, IGSF21, IL16, IL18, IL18BP, IL1R2, IL33, IQSEC1, IRAG2, JAM2, JARID2, KCNE1, KCNMA1, KCNMB1, KIFC2, KLHL11, KSR1, LAPTM4B, LCAT, LCN2, LIMD2, LMO3, LMOD2, LOXL1, LPAR1, LRRC17, LRRC66, LYPD6B, MAL, MAMDC4, MAPK11, MASP1, MMP11, MST1R, MYBPHL, MYCBPAP, MYLK2, MYOC, NAP1L3, NCAM1, NDN, NEFL, NEFM, NKD2, NME4, NMRAL1, NNAT, NOTCH4, NOVA1, NPY5R, NR2F1, NRBF2, NRN1L, NRXN2, NTNG1, P2RY1, P2RY2, PAQR6, PDSS1, PECR, PERP, PGLYRP1, PHYHD1, PIGC, PKHD1L1, PLAU, PLD5, PLEKHO1, PODN, POLI, POLR1A, POLR3H, PPP1R1B, PRIMA1, PTCHD1, PTGER2, PTH1R, QSOX1, RAC3, RARRES2, RBP4, RETN, RGL3, RGS20, RHOH, RIPPLY3, RND3, RNF144A, RTN4R, RTP3, RUNX2, SCG5, SCML4, SDK2, SEC14L2, SEC16B, SERPINA5, SFRP1, SFRP2, SFTPB, SLC27A2, SLC7A8, SLITRK3, SMPDL3B, SMYD1, SNAI1, SNCA, SOCS1, SOX15, SP6, SPATA2L, SPOCK2, SPSB2, ST6GALNAC4, STAT1, STMN1, STXBP1, SURF2, SYNM, TCAP, THNSL2, TMEM176B, TMEM52, TMEM92, TMOD1, TMSB15A, TNNI2, TRAPPC2, TREM1, TREX2, TRIL, TSSK4, TTC34, TYMP, UCHL1, UPB1, UPP1, USP20, USP54, VAMP5, WFDC1, WFDC2, ZC3H10, ZFP2, ZG16, ZNF2, ZNF365
Column: 41467_2025_58897_MOESM5_ESM.xlsx-Lemur-symbol_lemur

Genes (271): ABCG2, ABI3BP, ACE, ADPRH, ALPL, ANKRD33B, APOBEC1, APOE, ARAP2, ARHGAP31, ARL4D, ART1, ART3, ASPN, AVPI1, B4GALT6, BAMBI, BCL10, BCR, BDKRB1, BDNF, BGN, BIK, BIRC3, BLNK, C3, CCDC85A, CD2, CD200, CD300LG, CD34, CEBPB, CEND1, CFP, CH25H, CHAD, CHN1, CHODL, CKB, CLEC3B, CLEC4A, CLEC6A, CLMN, CNN2, COG7, CP, CPXM1, CPXM2, CR1, CREB3L1, CRLF2, CXCL10, CXCL13, CXCL14, CXCL9, CYBA, CYS1, CYTL1, DEFB124, DEPTOR, DNAAF10, DPEP1, DPH3, DPT, DRP2, DUSP3, ECM2, EIF4EBP1, EMB, EMID1, ENTPD2, ENTREP3, EPHX3, ERRFI1, FAM110A, FAM181B, FAP, FBLN5, FBLN7, FGL2, FIBIN, FLRT3, FMO1, FMOD, GABRR1, GADD45G, GAL, GAS1, GBP5, GCNT2, GDA, GEM, GGH, GJA1, GNGT2, GOT1, GPIHBP1, GPR19, GPX8, HAS1, HILPDA, HK2, HMOX1, HRCT1, HTRA1, ICAM1, ID3, IFNGR2, IFRD1, IGF2, IGF2BP3, IGFBP4, IL15RA, IL6, INMT, INSIG2, IRF8, ISG15, ITM2C, KBTBD11, KCNA5, KCTD1, KERA, KLK8, KRTDAP, KTI12, LAMA2, LBP, LCN2, LITAF, LMO1, LOXL2, LRG1, LSP1, LY6E, MAGED1, MARCKSL1, ME1, MEOX1, MGST1, MIF4GD, MMP23B, MND1, MRPL42, MRPL48, MYD88, NAALAD2, NCF1, NEDD4, NEURL3, NFKBIE, NMB, NOP58, NOS2, NTF3, NTN1, NTN5, NTS, NUAK2, OASL, OGN, OLFML2B, OXCT1, PARP9, PCDH19, PCOLCE, PCP4L1, PDE12, PDE4B, PDLIM4, PDPN, PENK, PF4, PGM2, PI16, PKIG, PKP3, PLA1A, PLA2G12A, PLAC8, PLAT, PLAUR, PLD4, PLTP, PLXDC1, PPIC, PRELP, PRG4, PROCR, PRR13, PTGS1, PTX4, PVALB, RAB11FIP5, RAB28, RAB3A, RAMP1, RAMP3, RASL11B, RCAN2, RDH5, RELB, RHOH, RHOJ, RNASEK, RND1, RRAD, RSAD2, RTP4, S100A1, SBNO2, SDC4, SELP, SERPINE2, SFR1, SGK1, SLC10A6, SLC16A3, SLC2A1, SLC35E4, SLC43A3, SLC4A8, SMOX, SMPDL3A, SNX10, SPARC, SPHK1, SPINT2, SRXN1, STMN2, STMN4, STX11, SULF1, SYTL2, TAC1, TCP11L2, TF, TFPI2, THBS2, THRSP, THY1, TIMELESS, TMEM38B, TMEM51, TNFAIP6, TNFRSF12A, TNFRSF21, TNFSF9, TPPP3, TREX1, TRPC3, TSLP, TSPAN12, TSPAN13, TUBB6, TXNDC5, TXNRD1, UBE2S, UNC45B, USE1, USP2, USP21, VCAM1, VIT, VTN, WDR89, WIF1, XDH, ZNF436, ZNF467, ZNF703
Column: 41467_2025_58897_MOESM5_ESM.xlsx-Mouse-symbol_human

Genes (265): ABCG2, ABI3BP, ACE, ADPRH, ALPL, ANKRD33B, APOBEC1, APOE, ARAP2, ARHGAP31, ARL4D, ART1, ART3, ASPN, AVPI1, B4GALT6, BAMBI, BCL10, BCR, BDKRB1, BDNF, BGN, BIK, BIRC3, BLNK, C3, CCDC85A, CD2, CD200, CD300LG, CD34, CEBPB, CEND1, CFP, CH25H, CHAD, CHN1, CHODL, CKB, CLEC3B, CLEC6A, CLMN, CNN2, COG7, CPXM1, CPXM2, CREB3L1, CRLF2, CXCL10, CXCL13, CXCL14, CXCL9, CYS1, CYTL1, DEFB124, DEPTOR, DNAAF10, DPEP1, DPH3, DPT, DRP2, DUSP3, ECM2, EIF4EBP1, EMB, EMID1, ENTPD2, ENTREP3, EPHX3, ERRFI1, FAM110A, FAM181B, FAP, FBLN5, FBLN7, FGL2, FIBIN, FLRT3, FMO1, FMOD, GABRR1, GADD45G, GAL, GAS1, GBP5, GCNT2, GDA, GEM, GGH, GJA1, GNGT2, GOT1, GPIHBP1, GPR19, GPX8, HAS1, HILPDA, HK2, HMOX1, HRCT1, HTRA1, ICAM1, ID3, IFNGR2, IFRD1, IGF2, IGF2BP3, IGFBP4, IL15RA, IL6, INMT, INSIG2, IRF8, ISG15, ITM2C, KBTBD11, KCNA5, KCTD1, KERA, KLK8, KRTDAP, KTI12, LAMA2, LBP, LCN2, LITAF, LMO1, LOXL2, LRG1, LSP1, LY6E, MAGED1, MARCKSL1, ME1, MEOX1, MGST1, MIF4GD, MMP23B, MND1, MRPL42, MRPL48, MYD88, NAALAD2, NCF1, NEDD4, NEURL3, NFKBIE, NMB, NOP58, NOS2, NTF3, NTN1, NTN5, NTS, NUAK2, OASL, OGN, OLFML2B, OXCT1, PARP9, PCDH19, PCOLCE, PCP4L1, PDE12, PDE4B, PDLIM4, PDPN, PENK, PGM2, PI16, PKIG, PKP3, PLA1A, PLA2G12A, PLAC8, PLAT, PLAUR, PLD4, PLTP, PLXDC1, PPIC, PRELP, PRG4, PROCR, PRR13, PTGS1, PTX4, PVALB, RAB11FIP5, RAB28, RAB3A, RAMP1, RAMP3, RASL11B, RCAN2, RDH5, RELB, RHOH, RHOJ, RNASEK, RND1, RRAD, RSAD2, RTP4, S100A1, SBNO2, SDC4, SELP, SERPINE2, SFR1, SGK1, SLC10A6, SLC16A3, SLC2A1, SLC35E4, SLC43A3, SLC4A8, SMOX, SMPDL3A, SNX10, SPARC, SPHK1, SPINT2, SRXN1, STMN2, STMN4, STX11, SULF1, SYTL2, TAC1, TCP11L2, TFPI2, THBS2, THRSP, THY1, TIMELESS, TMEM38B, TMEM51, TNFAIP6, TNFRSF12A, TNFRSF21, TNFSF9, TPPP3, TREX1, TRPC3, TSLP, TSPAN12, TSPAN13, TUBB6, TXNDC5, TXNRD1, UBE2S, UNC45B, USE1, USP2, USP21, VCAM1, VIT, VTN, WDR89, WIF1, XDH, ZNF436, ZNF467, ZNF703
Column: 41467_2025_58897_MOESM5_ESM.xlsx-Mouse-symbol_lemur

Genes (236): AAMP, ACBD6, ACTG1, AKR1A1, AKT2, ARF1, ARF4, ARF5, ARID5A, ARL4D, ARPC1B, ARPC3, ASB5, ATF5, AZIN1, BCL10, BDKRB1, BGN, BIRC3, BSG, CALR, CAMK2N1, CAPNS1, CCT7, CD200, CD34, CD82, CDC42, CDC42SE2, CEBPB, CEBPD, CFL2, CHIC2, CHMP4B, CHODL, CLTB, COL3A1, COPS8, COQ10B, COX6C, COX8A, CP, CREM, CRIP2, CRLF1, CSNK1A1, CSNK1D, CSRNP1, DCN, DEFB124, DES, DHCR24, DNAJB9, DNAJC3, DPH3, DPT, DUSP10, EEF2, EIF1, EIF2S2, EIF3H, EIF4A1, EIF6, EMG1, ERGIC3, ERRFI1, F2R, FABP4, FAS, FKBP7, FLNC, FOSL1, FRMD6, FTH1, FYRD1, GAL, GAR1, GEM, GLRX3, GLUL, GNAS, GNB2, GNG5, GNL3, GPX3, GSN, HK2, HMGN1, HPRT1, HSPA5, HSPA8, ID3, IER5, IFRD1, IGFBP4, IGFBP7, IL17RA, INSIG2, ITM2C, LITAF, LMNA, LPAR1, LSM4, MAFF, MAFK, MAGED1, MANF, MAP1LC3A, MAPRE1, MARCKS, MDH2, MORF4L2, MRFAP1, MRPL54, MVP, MYD88, MYL12A, NBL1, NDRG1, NDUFA6, NEDD4, NFKB1, NFKB2, NFKBIA, NFKBIB, NOP10, NOP58, NUP62, OAT, OAZ2, OGN, OSMR, PDE4B, PDIA3, PDPN, PELI1, PGAM1, PHLDA1, PIM1, PIM3, PKIG, PLAUR, PMEPA1, PPP1CC, PPP1R15A, PRDX1, PRELP, PSMA3, PSMB2, PSMB6, PTOV1, PTPN2, RAB18, RAB6A, RALY, RAP1B, RELA, RELB, RHOH, RHOJ, RIPK1, RNASEK, RPL13, RPL18A, RPL22, RPL22L1, RPL23, RPL31, RPL35A, RPL38, RPL4, RPLP0, RPLP2, RPS13, RPS16, RPS19, RPS21, RPS23, RPS26, RPS29, RPS4X, RPS8, RPSA, SAR1A, SBNO2, SDC4, SEC61G, SERPINH1, SFR1, SGK1, SH3GLB1, SLC10A6, SLC25A4, SLC25A5, SLC3A2, SLC43A3, SMC1A, SNRPB, SNRPF, SPARC, SRSF5, SRXN1, SSR3, STK40, STRAP, SUMO1, SWI5, SYTL2, TCP11L2, TGIF1, TMSB4X, TNFAIP6, TNFRSF12A, TOMM20, TOMM6, TP53, TPPP3, TPT1, TUBB6, TXNL4A, TXNRD1, U2AF1, UBB, UBE2D3, UBE2L3, UBE2N, UBE2S, UBE2V1, UBN1, UQCR10, USE1, VCAM1, VTN, WDR89, YRDC, ZC3H12A
Column: 41467_2025_58897_MOESM6_ESM.xlsx-MuSC_expression_differences-Unnamed_0

Genes (229): ABCA1, ABL1, ACSM5, ACSS1, ADAM10, AGPAT2, AGT, AKR1B1, ALDH1A3, ALMS1, ANKRD12, ANXA2, APCDD1, ASS1, AVIL, B4GALT7, BCAT1, BCL2, BCL2L1, BCL6, BCL9, BEX4, BHLHE41, BMP6, BTBD6, C11orf96, CADM3, CALCOCO2, CCDC40, CCNB1IP1, CCNI, CD46, CDC25B, CEP68, CFD, CHAF1A, CHCHD10, CHRD, CHST12, CHST15, CIRBP, CKLF, CLCF1, CLCN6, CLEC11A, CNOT12, CORO6, CPA4, CRKL, CXXC4, CXXC5, CYBRD1, DDX23, DIO3, DIXDC1, DLK1, DPYD, DPYSL2, DPYSL3, DRC8, DUSP1, DUSP22, DUSP23, DVL3, EBF3, ECHDC1, EGR3, ERBB4, ESYT2, FOXK1, FRMD3, GCHFR, GFRA1, GLIS3, GMNN, GNA12, GNPTAB, GPAA1, GPC3, GPX1, HDDC2, HEBP2, HES1, HMBOX1, HNRNPA0, HNRNPA1, HNRNPUL1, HSPB7, IER5L, IP6K3, IRF2BP2, ITGAE, ITPR3, KCNQ5, KIAA1217, KIF20B, KLF6, LARP1, LDOC1, LGALS1, LGALS3, LRP1, LRRC23, LYST, MAD2L1BP, MCPH1, MDC1, MEF2D, METTL17, MGST3, MIDN, MKNK2, MLLT6, MON1A, MPPE1, MRPL34, MRPL41, MRPL45, MRPS25, MSRB3, MTIF3, MTUS1, MYF6, MYL2, MYO18B, NAV3, NCKAP1, NDFIP1, NDUFAF3, NDUFB7, NDUFS5, NFIX, NIN, NME4, NTN4, NTRK3, OAZ1, OSBPL10, PDE7A, PDE7B, PDLIM3, PER2, PIGG, PIK3R1, PLCG1, PNMT, POLI, PPARGC1A, PPDPF, PSMG1, PXDN, RAB4A, RASD1, RBP4, RCCD1, RCOR3, RHOB, RIMKLB, RNF144A, RNF5, RPL26, RPL30, RPL34, RPS27, RRAGB, S100A11, S100A13, S100A2, S100A4, S100A6, SAT1, SAT2, SCAPER, SDR39U1, SGCA, SH3BP5, SHISA2, SIPA1L2, SIVA1, SIX4, SMAD9, SNX9, SPARCL1, SPRY1, SREK1IP1, ST8SIA1, STAT1, STEAP2, STRN, TBC1D14, TCAP, TIMP3, TMEM126B, TMEM179B, TNNI1, TNS1, TRAM2, TRAPPC2, TRIB2, TRIM23, TRIM55, TRIOBP, TSC22D3, TTC38, TUSC1, TXNDC15, TXNIP, TYMP, UBXN1, UHMK1, UPRT, USP53, VPS13C, XTBD1, XYLT1, YIPF2, YPEL4, ZBTB16, ZNF146, ZNF292, ZNF316, ZNF451, ZNF551, ZNF558, ZNF580, ZNF583, ZNF652, ZNF791, ZNF827
Column: 41467_2025_58897_MOESM6_ESM.xlsx-MuSC_expression_differences-Unnamed_6

Genes (118): ACE, ADPRH, ALPL, ANGPTL7, APOBEC1, AS3MT, ASB4, ASPN, BAMBI, BGN, BOK, BRDT, CA8, CALML4, CCRL2, CD200, CLEC3B, COXFA4L2, CPXM1, CR1, CRISPLD1, CRLF2, CXCL13, CYS1, DNAAF10, DPEP1, E2F5, EMB, ENTPD2, FBLN7, FGL2, GADD45G, GDA, GGH, GNGT2, HAS1, HK2, HPSE, ICAM1, IFRD1, IGF2BP3, IGSF10, IL1R2, IL6, ILDR2, INMT, ISLR2, KRTDAP, LMO1, LRRC17, LRRTM3, LSAMP, MEOX1, MEST, MMP23B, MTCP1, MYD88, NEDD4, NGF, NTN1, NUAK2, P2RY14, PDE4B, PENK, PF4, PI15, PI16, PLA1A, PLAC8, PRR7, PRSS12, PTPRJ, RAMP1, RASL11B, RDM1, RHOJ, RNASEK, RND1, RPGRIP1, RSPH9, RTN1, RTP4, S100A1, SAMD14, SCG3, SERPINE2, SFR1, SLC10A6, SLC24A5, SMPD3, SNX10, SRXN1, STMN4, TAC1, TEK, TF, TFPI2, TIGD2, TLR2, TMEM158, TMEM51, TNFSF9, TPPP3, TRNP1, TSLP, TSPAN11, TTYH2, TUBB4A, UAP1L1, UBASH3B, USP2, VLDLR, VTN, WDR89, WNT2, XDH, ZBP1, ZNF467
Column: 41467_2025_58897_MOESM6_ESM.xlsx-FAP_expression_differences-Unnamed_0

Genes (270): AASDH, ABHD2, ACSL1, ACSM5, ACSS1, ACTN2, ACVR1B, AFG2B, AGPAT2, AGTR1, AKR1B1, AMD1, AMT, ANGPT4, ANKFN1, ANKRD2, ANKRD49, ANKRD52, APCDD1, ARL9, AVIL, B4GALT7, BBS10, BCAT1, BCL9, BEND7, BEX4, BHLHE41, BTG3, BTN2A2, C11orf96, CALCOCO2, CAPNS2, CCDC14, CCDC18, CCDC8, CCNB1IP1, CCNJ, CD276, CD46, CFD, CHDH, CHRNA5, CIDEC, CIMAP1B, CLCF1, CLCN6, CLDND2, CLSTN1, CNKSR2, CORO6, CPB1, CPVL, CRKL, CTTNBP2, CYB5R2, CYBRD1, DDX23, DGKE, DGKI, DHX29, DIXDC1, DNER, DOCK4, DPYS, DVL3, DYNLRB2, EGR3, EIF4EBP2, ELOVL2, ERC2, ERN1, ETV2, FAM13A, FAM43B, FANCA, FAR2, FHL3, FN3KRP, FOXRED2, FRMD3, GAST, GBGT1, GCHFR, GLIS3, GMNN, GNA12, GNB3, GPAM, GPR161, GREM1, GRIN2D, HHIPL1, HMBOX1, HNRNPA1, HNRNPUL1, HOXA6, HOXD1, HSD17B1, IPO7, ITGAE, KCND3, KCNMB3, KCNMB4, KIF20B, KIF22, KIF27, KSR1, L3MBTL4, LDHD, LDOC1, LMLN, LMO3, LMOD1, LMOD2, LMX1B, LPCAT1, LRRC23, LRRC24, LRRC39, LRRC66, LTBP2, MEF2D, MEGF6, MFSD12, MICALL2, MLXIPL, MORN4, MPPE1, MXD3, MYBPC1, MYH7B, MYL2, MYL6B, NAP1L2, NCKAP1, NDUFS5, NEK5, NHS, NME4, NOVA1, NR3C2, NR4A3, NRG4, NSUN3, NUAK1, NUMB, PABIR3, PALLD, PCBD1, PCDHB2, PCID2, PDE3A, PDGFD, PDK4, PDPR, PEBP4, PER2, PIGG, PLCG1, PLD6, PLXDC1, PLXNA4, PLXNB1, PNMA1, POLH, POLR2A, PPP1R26, PPP1R36, PRR16, PSTPIP2, RAB27A, RARRES1, RBM44, RCCD1, REC8, REV3L, RGN, RGS14, RIMKLB, RMND1, RPH3AL, RPL26, RPL30, RPL34, RRAGB, RWDD2B, SACS, SAT2, SCUBE2, SEC31B, SEMA4F, SEMA6C, SERPINA5, SERPINF2, SIX4, SLC16A4, SLC16A5, SLC2A5, SLC40A1, SLC45A1, SLC7A8, SLIT2, SLN, SMAD9, SNED1, SNX29, SOX15, SPAG16, SPATA20, SPECC1, SPOCK1, SPTLC3, SREK1IP1, SSH1, STIL, SYCP2, SYNGR1, TAGLN, TBC1D2, TC2N, TCEA2, TCEAL7, TCFL5, TDG, TLL2, TLR5, TMEM154, TMEM233, TMEM54, TMEM87A, TMEM91, TMOD1, TMSB15A, TNFSF10, TNFSF13, TNNC1, TNNI1, TRAM2, TRANK1, TRIM23, TSKS, TTLL7, TTN, TYMP, UCN, UHMK1, UPB1, UPP1, UPRT, USP51, VAMP5, VPS13C, VWCE, WDR27, XYLT1, YPEL4, ZDHHC12, ZDHHC23, ZDHHC24, ZNF146, ZNF184, ZNF354B, ZNF383, ZNF394, ZNF551, ZNF558, ZNF652, ZNF791, ZSCAN18
Column: 41467_2025_58897_MOESM6_ESM.xlsx-FAP_expression_differences-Unnamed_6

Genes (72): ACTN3, AKR1A1, AKT1S1, ANAPC5, APOO, ART1, BOLA3, BSG, CHCHD3, CIB2, CISD1, COQ10A, COX6C, COX7B, CYCS, DCUN1D5, DNAJC15, DPH3, DRAP1, EEPD1, FTH1, GEMIN7, GNG5, GPX3, GPX4, HSBP1, IMMP1L, ISCA1, KLHL31, LAMP1, LDHA, ME1, MLLT3, MRPL18, MRPL42, MRPL54, MYBPC2, MYL1, MYL11, NDUFA2, NDUFA3, NDUFA5, NDUFA8, NDUFB8, NDUFS3, NDUFV2, PARK7, PFDN1, PGK1, PGM2, PHLDA3, PIGP, PLA2G12A, PVALB, RNASEK, RPL36AL, RPL4, RPS29, SDHB, SDHC, SEC61G, SERF2, SFR1, SWI5, TCEA3, TNNT3, TOMM20, TPI1, TPM1, UBB, UQCR10, UQCRB
Column: 41467_2025_58897_MOESM6_ESM.xlsx-Myofiber_expression_differences-Unnamed_0

Genes (110): ACTN2, AHCYL1, ALDH9A1, ANKRD12, ANKRD2, ANXA7, AP1S2, ARPP21, ART3, BLCAP, BLVRB, CAST, CCNI, CCT6A, CIRBP, CMYA5, CORO6, CRYAB, CSRP3, CUL3, CYB5R1, DUSP26, EEF1D, EIF3G, EIF3K, ENO3, FHL2, FHL3, FLNC, FRMD3, GLUL, GPRC5C, GYPC, HEBP2, HMGN3, HNRNPA1, HSPB1, HSPB7, IDH2, IPO7, KIF1C, LMOD2, MB, MKNK2, MSRB3, MYBPC1, MYF6, MYL12A, MYL2, MYL6B, NAA38, NACA, NDFIP1, NDUFS5, NEXN, NRAP, OAZ1, PAIP1, PCBD1, PDLIM2, PDLIM3, PPDPF, PPP1R1A, PRKRA, PSMA7, PSMF1, PSTPIP2, RAD23A, RNF144B, RPL12, RPL13, RPL19, RPL26, RPL27, RPL30, RPL34, RPL37, RPL37A, RPL39, RPL7A, RPL8, RPLP1, RPS12, RPS13, RPS15, RPS15A, RPS16, RPS18, RPS21, RPS23, RPS27, RPS28, SAP18, SESN1, SLN, SRM, SSH2, SYNPO2, TCAP, TEAD4, TMEM182, TMEM52, TNNC1, TNNI1, TNNT1, TPT1, TTN, TUBB, UHMK1, ZBTB16
Column: 41467_2025_58897_MOESM6_ESM.xlsx-Myofiber_expression_differences-Unnamed_6

Genes (121): ABCA6, ABCA8, ANP32B, ANTXR2, APOC1, APOE, ARID5B, BANF1, BCAT1, BCL6, BNIP3, CD44, CECR2, CELF2, CHIC2, CHRNA1, CHRNB1, CHST7, CLTA, CLU, CORO6, COX4I1, CREBRF, CXCR4, CYBRD1, CYRIA, DDIT4, DHRS7, DNAJB6, EDF1, EGFR, EIF1AX, EIF3E, EIF3F, EIF3G, EIF3H, EIF4B, ERRFI1, FAM13C, FBN1, FBXO32, FOXO1, FSCN1, GADD45A, GALNT15, GLUL, GPM6B, GSTM5, HERPUD1, HNRNPA1, HSBP1, IDS, IFI27L2, INSIG1, IP6K3, IRX3, KIAA1217, KLF9, LAMA2, LPL, LRP1, LRRN4CL, MEDAG, MLPH, MT-ND4L, MUSK, MUSTN1, MYC, MYF5, MYF6, NAP1L1, NFIC, NIBAN2, NPM1, NSA2, OLFML2B, PA2G4, PABPC1, PAX7, PCBD1, PCNP, PDK4, PEBP1, PGF, PID1, PIK3R1, POLA2, PPIB, PPP1R14B, PRDX5, PRELP, PRNP, PTGDS, RBMS3, REV3L, RGMA, RNASE4, RPL22L1, SAT2, SBDS, SERPINA3, SIPA1L2, SLC39A14, SMDT1, SOX9, SPCS1, SPSB1, ST3GAL5, SUN2, TBC1D15, TGFBR3, TIMP2, TOMM20, TOR1A, TRMT112, UBL3, UBXN1, WTAP, XG, ZBTB21, ZYX
Column: 41467_2025_58897_MOESM7_ESM.xlsx-Macaque_cell_type_markers-MuSC

Genes (132): ACKR1, ACTA2, ADAMTS9, ADCY4, ALDH1A3, ANKRD37, ANXA11, ANXA3, APOD, ARHGEF15, ARL4A, ASAP1, BCAM, BCR, CAPG, CAVIN2, CCM2L, CD300LG, CD52, CD93, CDC42BPA, CEMIP2, CFH, CLEC3B, CMIP, CPE, CPNE8, CRIM1, CSGALNACT1, CSRP1, CTNNAL1, DAXX, DNAJB4, DUSP6, EBF1, ECRG4, EDNRB, EFNB2, ELK3, EPB41L2, EPS8, ERG, ERO1A, F11R, FAM107A, FBLN2, FHL1, FILIP1, FKBP9, FLNA, FMO2, FXYD5, GARRE1, GAS6, GIMAP7, GPR146, GPRC5B, HDAC7, HLA-DMA, HLA-DQA1, HSPG2, HYAL2, ICAM1, IFIT3, IFNGR1, IL4R, ITM2A, JAM2, LAP3, LDB2, LIMA1, LMO2, LUZP1, MCAM, MEF2C, MFGE8, MYL9, NAA38, NCOA3, NDRG4, NOTCH1, NR2F2, NRP2, NUCB2, OSBPL1A, PDGFRB, PDLIM1, PELO, PIK3C2A, PIK3R3, PITPNC1, PKP4, PLCB4, PLPP1, PLS3, PLTP, PRKCH, PSMB9, PTK2, PTPRB, PTPRM, RALA, RASAL2, RFLNB, RFTN1, RGS16, RIPOR1, RRBP1, SCP2, SEMA3G, SH2D3C, SHC1, SLFN5, SNCG, SOD3, SOX17, SPOCK2, SPTLC2, STC1, STIM2, STING1, SULF2, SYNE1, SYNGR2, TEK, TGM2, TNFAIP1, TNFRSF10A, TNFRSF1B, TRIM22, UACA, VASP
Column: 41467_2025_58897_MOESM7_ESM.xlsx-Macaque_cell_type_markers-Unnamed_1

Genes (129): ABR, ACTA2, ACTG2, ACTN4, AEBP1, ANGPT2, AOPEP, APOD, ARHGAP10, ARHGEF7, ARID5B, ATP2A2, ATP5F1A, ATP5IF1, BAG5, BANF1, BCAM, CALD1, CAP1, CCDC107, CCN1, CHCHD10, CNN1, COX8A, CRTC3, CRYAB, CSRP1, CSRP2, DES, EDNRA, EDNRB, EFHD1, EMILIN1, EPS8, FHL1, FILIP1L, FLNA, FRZB, GJA4, GUCY1A1, GUCY1B1, HRH2, HSPB8, IGFBP5, IK, IL13RA1, ILK, IRAG1, ITGA7, ITGA8, ITIH3, ITPK1, JAG1, KANK2, KCNAB1, LHFPL6, LMOD1, LPP, MAFF, MAGED2, MAP1B, MAP3K20, MAPRE2, MCAM, MFGE8, MGST3, MRGPRF, MRPS6, MSRB3, MUSTN1, MYH11, MYL9, MYLK, NBEAL1, NDRG2, NDUFB10, NENF, NET1, NEXN, NIBAN1, NPY1R, NR2F2, NR4A1, NRIP2, NTN4, OAZ2, PALLD, PDGFRB, PDLIM3, PDLIM7, PDXP, PEBP1, PELO, PGM5, PHC2, PLAAT3, PLPP3, PLS3, PPP1CB, PPP1R14A, RASL11A, RBPMS2, RERGL, RGS16, ROCK1, ROCK2, SARAF, SELENOM, SH3BGRL, SLIT3, SMTN, SOD1, SOD3, SORBS2, SSBP3, STOM, SYNM, TAGLN, TGFB1I1, THBS1, TIMP2, TNS1, TPM2, UBA2, VCL, WDR1, WFDC1, ZFHX3, ZYX
Column: 41467_2025_58897_MOESM7_ESM.xlsx-Macaque_cell_type_markers-Myofiber

Genes (133): ABLIM1, ACKR1, ADCY4, AFAP1L1, ALDH1A3, ANKRD37, ANXA3, APOL2, ARHGAP31, ARHGEF15, BTN3A2, CCM2L, CD300LG, CD52, CD82, CD93, CDA, CEMIP2, CFH, CFLAR, CLEC3B, CMIP, CPD, CPNE8, CRYBG3, CSGALNACT1, CTNNAL1, DAXX, DDIT4, DUSP6, EDN1, EGLN1, ELK3, ENG, EPHB4, ERG, EVA1C, F11R, FAM107A, FAM110D, FAM167B, FAM89A, FBLN2, FGL2, FKBP9, FLI1, FMO2, FXYD5, GATA2, GIMAP4, GIMAP6, GIMAP7, GJA1, GPR146, HLA-DMA, HLA-DQA1, HLA-F, HSPA12B, HYAL2, ICA1, ICAM1, IFIT3, IFNGR1, INHBB, ITM2A, ITPR3, JAM2, LAP3, LDB2, LMO2, LPL, MAP3K6, MGLL, NBL1, NCK1, NCOA3, NDRG4, NECTIN2, NKTR, NOTCH1, NRP2, NUCB1, PARP14, PDLIM1, PIK3C2A, PIK3R3, PITPNC1, PLIN2, PLPP1, PLTP, PLVAP, PREX2, PRKCH, PSMB9, PTBP3, PTPRB, PTPRM, QKI, RALGDS, RAVER1, RFLNB, RFTN1, S100A16, SAMHD1, SELENOH, SEMA3G, SGK1, SH2D3C, SH3BP5, SHROOM4, SLCO1B3, SLFN5, SOX17, SPCS3, SPOCK2, SPTLC2, SRI, SSR4, STC1, STIM2, STX11, SULF2, SVIP, TEK, TIMP4, TMEM150C, TNFAIP1, TNFRSF1B, TRIB2, TRIML2, TSPAN14, TSPAN4, USHBP1
Column: 41467_2025_58897_MOESM7_ESM.xlsx-Macaque_cell_type_markers-Unnamed_3

Genes (132): ABCA6, ABCA8, ACAD10, ACKR3, ADAMTS5, ADH1B, ADH5, ADH7, ADM, AEBP1, ANTXR2, ANXA1, AOX1, AP2S1, APBB1IP, APOC1, APOD, APOE, ARID5B, BANF1, BMP1, BNIP3, C1S, C2, CAMK2N1, CCDC80, CCDC86, CCN5, CD164, CD302, CD44, CD55, CELF2, CFB, CLEC11A, COL14A1, COL4A1, COL4A2, COLEC12, CORO6, CPXM1, CTHRC1, CTSF, CTSK, CTSL, CTTNBP2, CYB5A, CYBRD1, CYP1B1, DAB2, DCN, ECM1, EFEMP1, EIF4EBP1, FAP, FBLN1, FBLN2, FBLN5, FBN1, FDX1, FIBIN, FSTL1, GAS6, GAS7, GFPT2, GLRX, GLUL, GSDME, HEXB, IGF1, IGFBP3, KIAA0040, LAMA2, LAMB1, LAMC1, LARP6, LEPR, LGALS3, LRP1, LRPAP1, LRRN4CL, MAN1A1, MEDAG, MFAP5, MGST1, MMP14, MMP2, MTARC2, MYOC, NBL1, NFIL3, PCOLCE, PCSK5, PDGFD, PEBP4, PID1, PLA2G2A, PLXDC1, PLXDC2, PODN, POLA2, PRELP, PRG4, PRKAG2, PROCR, PTGDS, RHOBTB3, RRBP1, SCARA5, SDC2, SDC4, SEC61B, SELENOM, SERPINF1, SFRP1, SLC39A14, SMOC2, SSR4, SURF4, SVEP1, TGFBI, TGFBR3, THBS2, TIMP1, TIMP2, TMED9, TMEM165, UAP1, UGP2, VCAN, WIPI1, XG
Column: 41467_2025_58897_MOESM7_ESM.xlsx-Macaque_cell_type_markers-FAP

Genes (132): ACKR1, ACTA2, ADAMTS9, ADCY4, ANGPT2, ANKRD37, ANXA11, ANXA3, APOL2, APOLD1, ARHGAP31, ARHGEF15, ASAP1, ATP2B4, BACE2, BCAM, BTN3A2, CCM2L, CD300LG, CD52, CD82, CD93, CEMIP2, CMIP, CPD, CRIM1, CSGALNACT1, CSRP1, CSRP2, CTNNAL1, CTNND1, DAXX, EFNB2, EGLN1, EHD1, ELK3, EPB41L2, ERG, EVA1C, F11R, FAM107A, FAM110D, FILIP1, FMO2, FRY, GARRE1, GATA2, GIMAP4, GIMAP6, GIMAP7, GJA4, GPR146, HEY1, HLA-DMA, HLA-DQA1, HYAL2, ICA1, ICAM1, IFIT3, JAG1, JAM2, KALRN, KLF7, LAP3, LDB2, LMO2, LUZP1, MAP3K11, MCAM, MEF2C, MINDY2, MINDY4, MYL9, NCOA3, NDRG4, NET1, NKTR, NOTCH1, NPR1, NR2F2, PDGFB, PDLIM1, PDLIM5, PELO, PER1, PIK3R3, PITPNC1, PKN2, PLAAT3, PLCB4, PLEKHO1, PLVAP, PPP2R5A, PRKCH, PSMB9, PTBP3, PTK2, PTPRB, RALA, RASAL2, RAVER1, RESF1, RFLNB, RFTN1, RIPOR1, SEMA3G, SH2D3C, SIK1, SLCO1B3, SLFN5, SMAD7, SNCG, SOX17, SPOCK2, SPTLC2, SSBP3, STC1, STIM2, SULF2, SYNE1, SYNGR2, SYNPO, TAGLN, TEK, TNFAIP1, TNFRSF10A, TPM2, TRIB2, TRIM22, TRIML2, UACA, USHBP1
Column: 41467_2025_58897_MOESM7_ESM.xlsx-Macaque_cell_type_markers-Unnamed_5

Genes (120): ABCA6, ABCA8, ABCA9, ACIN1, ADCY4, AEBP1, AJUBA, AKAP6, APOD, ARHGAP5, ARID5B, ASPN, ATP1B1, BAZ1A, BCL6, C14orf93, C1S, CBLN3, CCN1, CD44, CFL2, CIDEB, CMTM5, COCH, COLEC12, CTSK, CYBRD1, DAD1, DCAF11, DCN, DEPP1, DHRS1, DSE, DTD2, EAPP, EFS, EGLN3, FBLN1, FIBIN, FITM1, FMOD, FN1, FSTL1, G2E3, GMPR2, GSTM5, GZMB, HAUS4, HEATR5A, HECTD1, HOMEZ, IPO4, IRF9, ITGA10, KHNYN, LAMA2, LEPR, LGALS3, LRP1, LRP10, LRRN4CL, LSP1, MFAP4, MMP14, MRPL52, MT-CYB, MYH7, MYOC, NFATC4, NGDN, NOP9, NOVA1, NPAS3, NRP2, NUBPL, NYNRIN, OXA1L, PEBP1, PEBP4, PIK3R1, PPP1R3E, PRELP, PRKD1, PRMT5, PSMB5, PSME1, PSME2, RABGGTA, RBM23, REC8, REM2, RIPK3, RNASE4, RNF31, SALL2, SCARA5, SCFD1, SDR39U1, SERPINF1, SLC22A17, SLC7A7, SLC7A8, SLPI, SNX6, SOD2, SPON2, SPRY1, SPTSSA, STRN3, STXBP6, TGFBR3, TGM1, THBS2, THBS4, TIMP2, TINF2, TNMD, TNNT3, TSSK4, XG
Column: 41467_2025_58897_MOESM7_ESM.xlsx-Macaque_cell_type_markers-Tenocyte

Genes (129): A4GALT, ACKR1, ACTA2, ADAM10, ADAMTS9, AIFM2, ANXA3, ARHGDIB, ASAP1, ATP5PB, BACE2, BCAM, BTN3A3, CAVIN2, CD300LG, CD320, CD34, CD52, CD82, CD93, CEMIP2, CMIP, CPEB4, CSGALNACT1, CSRP2, DAXX, DES, DNAJA1, DUSP6, EDNRB, EFNB2, ELK3, EPAS1, ERG, F11R, F8, FADS3, FAM107A, FILIP1, FKBP9, FLNA, FOSL2, FRY, FXYD5, GARRE1, GBP3, GIMAP4, GIMAP7, GPR146, GRK5, HLA-DMA, HLA-DMB, HLA-F, HYAL2, ICAM1, ICAM2, IFIT3, IFNGR1, IL4R, KALRN, LAP3, LDB2, LMO2, LPL, LRRC32, MCAM, MEF2C, MGLL, MGST2, MYH11, NAA10, NDUFA12, NDUFS6, NOP10, NOTCH1, NPDC1, NPR1, PALM2AKAP2, PALMD, PDLIM1, PELO, PIK3C2A, PIK3R3, PITPNC1, PKP4, PLAAT3, PLCB4, PLVAP, PRKCH, PRSS23, PSMA4, PSMB9, PTBP1, PTPRB, RAB11A, RALA, RAN, RASAL2, RFTN1, RIPOR1, S100A16, SEMA3G, SH2D3C, SH3BGRL3, SH3GLB1, SIK1, SKAP2, SLC25A5, SOX17, SPTLC2, SRI, SSBP1, STC1, STIM2, STING1, STK25, STMN3, SYNE1, TEK, TMEM205, TMOD3, TNFRSF10A, TNFRSF1B, TNFRSF6B, TRIML2, UBA2, UGCG, USHBP1, WDR1
Column: 41467_2025_58897_MOESM7_ESM.xlsx-Macaque_cell_type_markers-Unnamed_7

Paper: PMC12187938 (part 2 of 4)
